Paper: PMC10700122
Gene lists read by software from the paper's tables and supplementary files (Rummagene). Names were converted to human gene symbols, whatever the organism studied; row order is not kept.

Column: main.nxml--Cluster
Caption: subtypes based on multi-omics cluster analysis on prognosis-associated coding genes, CNV, and methylation sites. **Table 1**  The distribution of samples across six clusters determined using iClusterPlusC1C2C3C4C5C6
Genes (5): C2, C3, C4A, C5, C6
